Paper: PMC4258339
Gene lists read by software from the paper's tables and supplementary files (Rummagene). Names were converted to human gene symbols, whatever the organism studied; row order is not kept.

Column: ECAM2014-506273.nxml--Unnamed_0
Genes (8): BAG6 C6orf47 CLIC1 GPANK1 MSH5 PPT2 PRB3 WHR1
